Paper: PMC6774267
Gene lists read by software from the paper's tables and supplementary files (Rummagene). Names were converted to human gene symbols, whatever the organism studied; row order is not kept.

Column: medscimonit-25-7100.nxml--Gene_symbol
Caption: 1.5-fold. The top 40 differentially expressed genes that have been characterized are shown in **Table 2**  Top 40 differentially expressed mRNAs in HEp2 cells after IFNalpha1a treatmentIFI6FI27IFI44LMIR548XEIF2AK2RNA5SP473DDX60LIFITM4PRNY4P11IFITM3RNU6-1141PTNFSF10FAM218ARNA5SP238RNU6ATAC36PRP11-124O11.2RNA5SP354ZZEF1HIST2H2BCMIR548D2PRKDCHIST1H3BDYNC1H1HIST1H2AMATF6HIST2H2ACRPS3AP47MYOFHUWE1HNRNPA1P3HNRNPA1P33HIST1H2ABDSTHIST1H4JPTPRSKIF5BANXA2HIST1H2BINNTHNRNPA1P8
Genes (22): ANXA2 ATF6 DDX60L DST DYNC1H1 EIF2AK2 H2AC17 H2AC20 H2AC4 H3C2 H4C11 HUWE1 IFI44L IFI6 IFITM3 KIF5B MYOF NNT PRKDC PTPRS TNFSF10 ZZEF1
